Paper: PMC6803390
Source: Rummagene, which extracts columns of genes from supplementary tables. Genes are given as human symbols even where the study used another organism, and not in the table's order.

Column: Table_3.XLS-Community_can-GeneName
Caption: found from experiments. The resulting network was analyzed with respect to node centrality measures (**Supplementary Table S3**)  Community structure for cancer and synaptic p140Cap interactomes. Columns B and C contain the lists of genes and their IDs, columns D-I, R, and S their cluster membership obtained with respective clustering algorithm (spin glass in column I). Columns J to Q contain disease and function annotation terms for each of the genes, T- BG contain the network characteristics of the genes  Click here for additional data file
Genes (348): ACACA ACOT8 ACTB ACTG1 ACTR1A ACTR1B ADD1 ADD3 AFDN AHNAK AIFM1 AIMP1 AIMP2 AKAP8 ANKRD28 ANXA9 AP2B1 ARHGEF7 ARMC8 ATAD3A ATG5 ATP1A1 BAG2 CAD CALD1 CALM1 CANX CAPZA1 CAPZA2 CARMIL1 CCDC69 CCNY CCT2 CCT3 CCT4 CCT5 CCT6A CCT7 CCT8 CD14 CDC42 CDC42BPA CDC42BPB CDCP1 CDH1 CDH6 CHCHD3 CKMT1B CLDN7 CLDND1 CLTC CLU COPA COPB1 COPB2 CORO1C CSE1L CSK CSNK1G3 CSNK2A1 CTDSP1 CTNNA1 CTNNB1 CTNND1 CUL1 CUL2 CUL4A CUL4B CUL5 DAAM1 DCAF7 DCAF8 DCTN1 DDB1 DDX17 DDX3X DDX5 DLD DLG1 DNAJA1 DNAJA2 DNAJA3 DNAJB6 DNAJC10 DOCK7 DOCK8 DSG2 DSG3 DTNB DYNLL1 DYNLL2 EEF1D EIF2S2 EIF2S3 EIF3A EIF4G1 ELOB EPB41L2 EPB41L5 ERBB2 ERBIN FAF2 FAR1 FARP1 FAT1 FLII FLOT1 GAPDH GARRE1 GIGYF2 GIT1 GIT2 GLG1 GNA13 GNAI2 GNAI3 GNAQ GNAS GNB1 GNB2 GNG12 GPC4 GRB2 GTF2I GTF3C3 HADHA HADHB HNRNPF HNRNPK HSBP1 HSPA5 HSPA8 HSPA9 IARS1 IDE IMMT INF2 IPO5 IQGAP1 ITGA6 JUP KARS1 KEAP1 KIAA1217 KIFC3 KRAS KXD1 LIMA1 LONP1 LONP2 LRCH1 LRRC1 LYN LZTS2 MAEA MAGED1 MAP4K4 MATR3 MCC MCM3 MCM5 MINK1 MME MPRIP MYL12A MYL6 MYO10 MYO1B MYO1C MYO1D MYO5B MYO5C MYO6 MYO7A N4BP3 NAP1L1 NCK2 NCKAP1 NDUFS3 NEDD4 NOS1AP OGDH PACSIN3 PAG1 PCM1 PEX5 PGAM5 PICALM PIK3R1 PKP4 PLD1 PPFIA1 PPFIBP1 PPP1CA PPP1CB PPP1R12A PPP2CB PPP2R1A PPP2R2A PPP2R2D PPP2R5A PPP2R5C PPP2R5E PPP3CA PPP3CB PPP6C PPP6R1 PPP6R3 PRDX1 PRDX2 PRDX3 PRKAG1 PRKAG2 PSMA2 PSMA3 PSMA4 PSMA5 PSMA6 PSMA7 PSMA8 PSMB1 PSMB3 PSMB4 PSMB5 PSMB6 PSMC1 PSMC2 PSMC3 PSMC4 PSMC5 PSMC6 PSMD1 PSMD11 PSMD12 PSMD13 PSMD14 PSMD2 PSMD4 PSMD6 PSMD8 PTGES3 PTK7 PTPRG RAB2A RAB35 RAC1 RAC2 RAC3 RALA RALB RAP1A RAP1B RAP2B RARS1 RBM14 RBM39 RCN2 RHOA RHOC RP2 RPL10A RPL15 RPL23 RPL24 RPL27 RPL9 RPS12 RPS13 RPS14 RPS16 RPS17 RPS25 RPS27 RPS27A RPS3A RPS5 RPS7 RRAS RRAS2 RUVBL1 SAMM50 SCN5A SCRIB SEC13 SEC16A SEPTIN10 SEPTIN14 SEPTIN7 SIPA1L1 SIPA1L3 SLC25A10 SLC25A11 SLC25A13 SLC25A3 SLC25A4 SLC25A5 SLC2A1 SNAP91 SNRPD3 SNTB1 SNTB2 SNX9 SPECC1 SPECC1L SPICE1 SQSTM1 SRC SRCIN1 STAT3 STK39 SUN2 SVIL TACSTD2 TCP1 TECPR1 TIMM50 TJP1 TJP2 TMOD3 TNIK TOLLIP TOM1 TOM1L2 TPI1 TPM3 TUBA1A TUBA1C TUBA4A TUBB TUBB4B TUFM TWF1 UACA UBA52 UBB UBC USP9X UTRN VARS1 WDR1 XRCC6 YES1 YWHAB YWHAE YWHAG YWHAH YWHAQ ZDHHC5

Column: Table_3.XLS-Community_syn-GeneName
Genes (201): ABLIM1 ACTB ACTN1 ACTN2 ACTN4 ACTR2 ACTR3B ADD1 ADD2 ADD3 ADGRB2 ADGRL1 ADGRL2 AFDN ANK1 ANK2 ANK3 ANKRD29 APBB1 ARHGAP21 ARHGAP32 ARHGEF7 ARHGEF9 ARPC1A ARPC2 ARPC3 ARPC5L ARVCF ATP6AP1 ATP6V0A1 BAG6 BAIAP2 BCR BEGAIN BSN C12orf57 CACNA1A CAMK2A CAPZA1 CAPZA2 CASK CDH10 CDH11 CDH2 CDH6 CDK16 CDK17 CDK18 CFL2 CLMN CNKSR2 CNTFR CNTN1 CNTN2 CTNNA2 CTNNB1 CTNND1 CTNND2 CTTNBP2 CYLD DAB2IP DBN1 DLG2 DLG3 DLG4 DLGAP2 DLGAP3 DNAJB5 DST ELFN2 ENAH EPHA4 ERBIN ERC1 ERC2 FAM171A2 FLII FLOT1 FLOT2 FYN GABBR1 GABBR2 GIT1 GNAZ GPC4 GPHN GRIA1 GRIA3 GRIN1 GRIN2A GRIN2B GRIP1 GRIP2 GRM1 GRM2 GRM5 GUCY1A2 GUCY1B1 HECW1 HOMER1 HOMER2 IGSF21 INA IQCB1 JUP KALRN KCNJ4 KIAA1217 KIAA1549 KIF5C LMO7 LRRC7 LYN MACF1 MAGI1 MAP1B MAP1S MAP2K7 MAP3K5 MAP7 MPP1 MT-ND2 MYH10 MYO18A MYO1D MYO5A MYO6 NAP1L1 NBEA NCAN NCK2 NCKIPSD NEFH NEFL NEFM NGEF NHSL2 NLGN3 NRXN1 NRXN3 PALM2AKAP2 PCDH10 PCLO PDZD11 PHACTR1 PI4KA PKP4 PLEC PLEKHA5 PLEKHA6 PPFIA2 PPFIA3 PPP1CA PPP1CC PPP1R9A PPP1R9B PPP2R5C PPP6C PRMT8 RAB35 RAPGEF2 RAPGEF4 RAPH1 RASGRF1 RGS20 RIMBP2 RIMS1 RIMS2 RNF14 SEPTIN4 SH3BGRL2 SH3KBP1 SHANK1 SHANK2 SHANK3 SIPA1L1 SORBS2 SPATA2L SPECC1 SPRED1 SPTA1 SPTAN1 SPTB SPTBN1 SPTBN2 SPTBN4 STRIP1 STRN SYNE1 SYNPO TANC2 TBK1 THY1 TMOD1 TNIK TNR TOM1L2 TRAF3 UNC13A WASF1 WNK2

Column: Table_5.XLSX-P140Cap_syn_PPI_Bridging_Protei-Unnamed_32
Caption: proteins were associated with both cancer and synaptic terms (Figure 5, highlighted in blue, **Supplementary Table S5**)  Bridgeness values for cancer and synaptic p140Cap networks  Click here for additional data file
Genes (77): ABLIM1 ACTB ACTN1 ACTN2 ACTN4 ADD1 ADD2 ADD3 AFDN ANK2 ARHGAP32 ARHGEF7 BAG6 BAIAP2 BCR CACNA1A CAMK2A CAPZA1 CASK CDH2 CDK16 CTNNB1 CTNND1 CTTNBP2 CYLD DLG2 DLG3 DLG4 DNAJB5 DST ENAH EPHA4 FLII FYN GIT1 GRIA1 GRIA3 GRIN1 GRIN2A GRIN2B GRIP1 GUCY1A2 HOMER1 IQCB1 JUP LRRC7 MACF1 MAGI1 MAP1B MYO5A MYO6 NAP1L1 NCK2 NCKIPSD NEFM NLGN3 NRXN1 PKP4 PLEC PLEKHA5 PPP1CC PPP1R9A PPP1R9B RAPH1 RIMS1 RIMS2 SH3KBP1 SHANK1 SHANK2 SHANK3 SIPA1L1 SORBS2 SPTA1 SPTBN1 TMOD1 TNIK TRAF3

Column: Table_5.XLSX-P140Cap_syn_PPI_Bridging_Protei-Unnamed_43
Genes (6): ACTR2 CAPZA2 DBN1 MYO18A PPP1CA SYNPO

Column: Table_5.XLSX-P140Cap_Cancer_PPI_Bridging_Pro-Unnamed_10
Genes (35): ACTB ACTG1 AFDN ARHGEF7 CALM1 CDC42 CLTC CSNK2A1 DCTN1 DDX3X DOCK7 EEF1D GAPDH HNRNPK HSPA5 IARS1 KIFC3 KRAS LONP1 MCC MCM3 MYL12A MYO6 PPFIA1 PPP1CA PPP2R1A RAC1 RAP1B RUVBL1 SQSTM1 TJP2 TNIK TUBA1C XRCC6 YWHAQ

Column: Table_5.XLSX-P140Cap_Cancer_PPI_Bridging_Pro-Unnamed_32
Genes (216): ACTR1A ACTR1B AHNAK AIMP1 AIMP2 AKAP8 ANKRD28 AP2B1 ATAD3A ATG5 ATP1A1 BAG2 CAD CALD1 CAPZA1 CAPZA2 CCNY CCT2 CCT3 CCT4 CCT5 CCT6A CCT7 CCT8 CDC42BPB CDH1 CHCHD3 CLU COPA COPB1 COPB2 CSE1L CSK CTDSP1 CTNNA1 CTNNB1 CTNND1 CUL4A CUL4B DAAM1 DCAF7 DDB1 DDX17 DDX5 DLD DNAJA1 DNAJA2 DNAJA3 DNAJB6 DNAJC10 DOCK8 DSG2 DTNB DYNLL1 EIF3A EIF4G1 ERBB2 ERBIN FAF2 FLOT1 GIT1 GIT2 GNAI2 GNAS GNB1 GNB2 GPC4 GTF2I HADHA HADHB HNRNPF HSBP1 HSPA9 IDE IMMT INF2 IQGAP1 JUP KARS1 KEAP1 KIAA1217 KXD1 LIMA1 LRRC1 LYN LZTS2 MAGED1 MAP4K4 MATR3 MCM5 MME MPRIP MYL6 MYO10 MYO1B MYO1C MYO1D MYO7A N4BP3 NAP1L1 NCK2 NCKAP1 NDUFS3 NEDD4 NOS1AP OGDH PACSIN3 PAG1 PCM1 PEX5 PGAM5 PICALM PIK3R1 PKP4 PLD1 PPFIBP1 PPP1CB PPP2CB PPP2R2A PPP2R5C PPP2R5E PPP3CA PPP3CB PPP6R1 PRDX1 PRDX2 PRDX3 PRKAG1 PSMA2 PSMA4 PSMA5 PSMA6 PSMA7 PSMB1 PSMB3 PSMB6 PSMC2 PSMC3 PSMC5 PSMC6 PSMD11 PSMD12 PSMD14 PSMD2 PSMD4 PSMD6 PSMD8 RAB2A RAC2 RALA RAP1A RARS1 RBM14 RBM39 RCN2 RHOA RHOC RPL10A RPL15 RPL23 RPL24 RPL9 RPS12 RPS13 RPS14 RPS16 RPS27 RPS27A RPS3A RRAS RRAS2 SCN5A SCRIB SEC13 SEC16A SEPTIN7 SIPA1L1 SIPA1L3 SLC25A11 SLC25A13 SLC25A3 SLC25A5 SNTB2 SNX9 SPECC1L SPICE1 SRC STAT3 STK39 SVIL TCP1 TIMM50 TJP1 TMOD3 TOLLIP TOM1 TOM1L2 TPI1 TPM3 TUBA1A TUBA4A TUBB TUBB4B TUFM UACA UBA52 UBB USP9X UTRN VARS1 WDR1 YES1 YWHAB YWHAE YWHAG YWHAH
